Paper: PMC11091141
Source: Rummagene, which extracts columns of genes from supplementary tables. Genes are given as human symbols even where the study used another organism, and not in the table's order.

Column: 41598_2024_60495_MOESM2_ESM.xlsx-tableS1-Table_S1_Single_variable_Cox_regression_analysis; 41598_2024_60495_MOESM2_ESM.xlsx-tableS2-TableS2_Multivariate_Cox_regression_analysis
Genes (32): ACTC1 AEBP1 BGN CCDC80 CDH2 CDO1 CNN1 COL14A1 COL1A1 COL1A2 COL3A1 COL8A1 COMP DCN EFEMP1 FAP FBLN1 FNDC1 GAS1 HMCN1 IGFBP5 ISLR LUM MEOX2 MGP MYL9 NOX4 SFRP2 SULF1 TAGLN TNC TNFAIP6

Column: 41598_2024_60495_MOESM2_ESM.xlsx-tableS3-TableS3_The_cluster_A_and_B_of_signature_genes
Genes (98): ACTC1 ACTG2 ADAM12 AEBP1 AGTR1 AOC3 ASPN BGN BNC2 C14orf132 CALB2 CCDC8 CCDC80 CCL21 CD109 CDH2 CDO1 CLMP CNN1 COL10A1 COL11A1 COL14A1 COL1A1 COL1A2 COL3A1 COL5A2 COL8A1 COLEC12 COMP CRISPLD1 CTHRC1 DCN DDR2 DPT EFEMP1 EPYC FAP FBLN1 FBLN2 FBN1 FGF7 FLRT2 FN1 FNDC1 GAS1 GFPT2 GLI3 GREM1 HMCN1 IGFBP5 ISLR KCND2 LUM MARCO MEIS1 MEIS2 MEOX2 MFAP4 MFAP5 MGP MOXD1 MRGPRF MXRA5 MYL9 NAP1L3 NDN NEXN NKX3-2 NOX4 NPR3 NTM OLR1 OMD PDLIM3 PLN POSTN PPP1R3C PRELP PRICKLE1 PTGIS RNF150 ROR2 RSPO3 SFRP2 SFRP4 SLIT2 SPOCK1 SPP1 SULF1 SYNDIG1 TAGLN TCEAL7 THBS2 TNC TNFAIP6 VCAN VGLL3 ZFHX4
